Paper: PMC11873643
Gene lists read by software from the paper's tables and supplementary files (Rummagene). Names were converted to human gene symbols, whatever the organism studied; row order is not kept.

Column: mmc1.docx-2-Gene_Symbol
Genes (6): CDK9, DDX56, ISG20L2, NSA2, SLX9, ZFAND5
